Paper: PMC11768885
Gene lists read by software from the paper's tables and supplementary files (Rummagene). Names were converted to human gene symbols, whatever the organism studied; row order is not kept.

Column: viruses-17-00132.nxml-Table_1-Biomarker
Genes (5): MX1 IFI44L ISG15 IFI27 CXCL10
